Paper: PMC11524449
Gene lists read by software from the paper's tables and supplementary files (Rummagene). Names were converted to human gene symbols, whatever the organism studied; row order is not kept.

Column: pone.0312013.s001.xlsx-CellReports-ADRM1
Genes (27): ABAT, ABCD1, ABHD3, ACADM, ACAP1, ACP5, ACTN4, ADAM28, ADAMTS3, AICDA, AIF1, AIM2, AKT3, ASB2, ASGR2, ATM, B3GAT1, BTN2A2, CBX6, CCL3L1, CCR2, CD22, CD70, CREB5, CYP27A1, GIPR, IL17A

Column: pone.0312013.s001.xlsx-CellReports-AHSA1
Genes (26): ADAM12, AHCYL1, AHNAK, APOL3, AQP9, AXL, BIRC3, C1QC, CASP3, CCL1, CCNA2, CD101, CD14, CD180, CD72, CDA, CDK5R1, CFP, CPA3, CSRP2, CYBB, DAB2, DDX55, IL17RA, SMCO4, TBX21

Column: pone.0312013.s001.xlsx-CellReports-C1GALT1C1
Genes (26): ADAM8, ADCY9, ALDH1A2, ARHGAP10, ASGR1, BRIP1, BST2, BTN3A2, C2CD4A, C5orf15, CAPG, CASQ1, CCL14, CD109, CD2, CD79B, CDKN3, CHST15, CLEC5A, CMA1, DAPK1, DDX17, DYRK2, IRAG2, NIBAN3, PDCD1

Column: pone.0312013.s001.xlsx-CellReports-CCT6B
Genes (27): AHCYL2, ALDH3A2, AQP3, ATP10D, BCL6, BLK, C1orf54, C2CD4B, CCL20, CCL23, CCL3L3, CD1D, CD300E, CD86, CDH2, CDHR1, CLCN5, CNPY3, CTSG, DLC1, F13A1, FCRL1, FOSB, FOXP3, HIGD1A, RPL37A, S100A12

Column: pone.0312013.s001.xlsx-CellReports-CD37
Genes (27): ALCAM, ALDH9A1, APOBEC3A, ARHGAP15, C3AR1, CA2, CARD8, CCL26, CCL4, CD19, CD200, CD207, CNPY4, CRTAM, CXCR4, DARS1, DCAF12, DNAJC12, ENPP1, FCER1G, FCRL3, IDH3A, ITGA4, NOTCH3, PGGHG, RRP12, UPK3A

Column: pone.0312013.s001.xlsx-CellReports-CD3D
Genes (27): ACTG1, AKR7A3, ALOX15, B3GALNT1, BMI1, CASP5, CCL18, CCL5, CCR5, CD300LB, CD302, CD83, CPM, CREB1, CSF2RA, DOCK9, DRC2, DUSP6, DYNLL1, FCER1A, FCGR2A, FCGR3B, FCRL5, GPR183, IL3RA, L1CAM, MS4A1

Column: pone.0312013.s001.xlsx-CellReports-CD3E
Genes (27): AMT, ANXA5, ATP5F1B, BBS12, BZW2, CCNB1, CD160, CD209, CD84, CEACAM3, CNR1, CRTC2, CTSZ, EXOSC9, FCGR2B, FCN1, FCRL4, FCRLA, FGF7, GNAI1, GPR137B, GPRC5C, LIPA, MAGED1, MMP25, NR4A3, TNFRSF17

Column: pone.0312013.s001.xlsx-CellReports-CD3G
Genes (25): ARL1, ATP5MG, ATP6V1B2, BST1, CCR7, CD33, CD55, CD63, CNR2, CRTC3, CXCL1, EZH2, FCGR3A, FGF2, FKBP4, FTL, GRIN1, HAL, HDAC9, IL17C, LAMP3, LRP1, MYC, NUCB2, ST3GAL6

Column: pone.0312013.s001.xlsx-CellReports-CD69
Genes (27): ATIC, ATP6V1A, CD151, CD36, CFL1, CFLAR, COL4A1, CSF2, CYTH1, DEPDC5, DUSP2, EIF1, FERMT3, GDE1, GLUD1, GNG7, GPR18, HDGFL2, HLA-DQA1, HLA-E, HSPA6, IL17F, INKA2, LRRC42, NRP2, OFD1, RUNX2

Column: pone.0312013.s001.xlsx-CellReports-CD8A
Genes (27): ATP5F1A, BCL2L1, CD47, CDK5, CEBPA, CMKLR1, CYLD, DAXX, DAZAP2, EIF4A1, ESCO2, FFAR2, GM2A, GPSM3, HVCN1, IL17RC, IL34, ITGA9, KLRC1, KRT86, MARCO, MICAL3, OGT, OSBPL1A, PDE6C, PORCN, SORL1

Column: pone.0312013.s001.xlsx-CellReports-CETN3
Genes (27): ADA2, C1QB, CAPZA1, CD48, CTBS, DAPP1, DGKH, ELMO2, ETS1, FPR1, FUT4, GUSB, IL10RB, IL17RE, IL18BP, MAK, MLST8, MMP12, NCOA4, PDE4B, PDIA4, PKD2L2, PSMC4, RNASE3, RUBCN, SOX5, SPIB

Column: pone.0312013.s001.xlsx-CellReports-CSE1L
Genes (26): CD52, CLEC10A, CXCR1, DLL4, ELMOD3, EXO1, FCRL6, FPR2, FYN, GPR65, HLA-DOB, ICAM2, IL1RN, IL23A, IL4R, KLRF1, LILRA5, MNDA, NCF1, NEFL, PHLDA1, S100A4, SERTAD2, SNURF, STAT5A, UPP1

Column: pone.0312013.s001.xlsx-CellReports-GEMIN6
Genes (25): CD53, CLEC4A, DPYD, ENTPD5, EXOC6, FLT3LG, FRAT2, GLIPR1, HIVEP2, IL21R, IL32, IL5RA, ILDR1, ITGAL, LGALS1, MRC1, NOL11, PDGFRL, PLA2G4A, RDX, SIGLEC8, SIRPA, SPCS3, STAT5B, STEAP4

Column: pone.0312013.s001.xlsx-CellReports-GNLY
Genes (27): CCNA1, CD59, CSF1R, ERBB3, GPR27, GSS, GZMM, IARS1, ITGAM, KIR2DS1, LAMP2, LONRF3, MAPK7, MARCKSL1, METTL21A, MGAM, MS4A6A, NTRK1, P2RY10, P2RY14, PNOC, PTGS1, RAB27B, RRAGD, SLC6A4, TLR9, TMED2

Column: pone.0312013.s001.xlsx-CellReports-GPT2
Genes (26): BTNL8, C5AR2, CD6, CEACAM8, CTSS, DACH1, ENG, F11R, FCRL2, HAPLN3, IFITM2, ITK, KIR2DS2, KLHL7, LILRB5, MBP, PARVG, PELO, PTGS2, RARA, RBMS3, REPS1, SH2D6, SP100, TACSTD2, TOGARAM2

Column: pone.0312013.s001.xlsx-CellReports-GZMA
Genes (25): BACH2, CD68, CLIC2, CXCR2, DAPK2, EGR3, FCAR, HLA-DMB, INPP5F, ITGB1, KIF11, KIR2DS5, KLRG1, KRT80, MMP15, NOS2, PLEK, PSAP, RNASE2, RNF125, RNF128, SCG2, SYNM, TNIP2, TXNIP

Column: pone.0312013.s001.xlsx-CellReports-GZMH
Genes (25): ABCA1, ADGRE3, CAVIN2, CD7, COX7A2L, CR2, CYRIA, DPP4, HLA-DPA1, HSPA4, IGF1, ITGB2, KNTC1, LAMC1, MS4A2, PILRA, PNPLA6, PRSS23, PTGER2, RAB38, SIGLEC1, SRA1, STAP1, TMPRSS3, TNFRSF10C

Column: pone.0312013.s001.xlsx-CellReports-GZMK
Genes (22): ABCB1, BASP1, CD96, CREB3L4, FASLG, GATA3, HLA-DPB1, HSPB6, ITGA2B, KLF5, LCORL, LRRC32, NUF2, PLAU, PTGES2, PTGIR, SIGLEC14, TAGAP, TCL1A, TMBIM6, TNFRSF11A, TNFRSF6B

Column: pone.0312013.s001.xlsx-CellReports-IL2RB
Genes (22): ADAMTS12, AKNA, BIRC5, CFHR3, CSF1, CSF3R, FCGR1A, GABARAP, IFI16, IGSF6, ISM2, LMNB1, LSP1, MC5R, PQBP1, PRC1, S100A8, SIGLEC6, ST8SIA4, TOX4, TREM1, ZCCHC2

Column: pone.0312013.s001.xlsx-CellReports-LCK
Genes (20): ANK1, ARHGAP25, CDC25C, CHRM3, CSNK2A2, FN1, GPX1, HK3, ITIH2, LIME1, MICA, NDUFB9, PSAT1, S100A9, SLC18A2, STAB1, TAL1, TEX264, TREML1, UBA52

Column: pone.0312013.s001.xlsx-CellReports-MPZL1
Genes (19): AMPD2, ANKRD22, CCL21, CDC7, CLEC7A, CSTA, FSTL1, IKZF1, KDM4C, KRT23, LTK, MPL, NCAM1, PKM, RGS1, RHOA, TFEC, ULBP1, VNN1

Column: pone.0312013.s001.xlsx-CellReports-NKG7
Genes (17): B3GALT2, CD27, CENPF, CLTB, COL23A1, CSTB, FABP1, FES, FUCA1, KIR2DS4, NCR2, NFKBIA, PROK2, RTKN2, SFXN3, SLC25A37, TIPIN

Column: pone.0312013.s001.xlsx-CellReports-PIK3IP1
Genes (17): C1orf162, CAMTA1, CD38, COL4A4, CTPS1, CXCR6, FABP5, GBP3, KIRREL3, NPL, NRP1, RALB, SAMSN1, SETD7, SIRPG, TNFSF14, TPK1

Column: pone.0312013.s001.xlsx-CellReports-PTRH2
Genes (16): CCR9, CLEC17A, COL5A3, CTSD, DHFR, FADD, FZD2, GLS2, PDCD1LG2, RETNLB, SDCBP, SELL, SIK1, SMAD4, TREML4, UQCRB

Column: pone.0312013.s001.xlsx-CellReports-TIMM13
Genes (16): CD40, CLEC9A, DAB1, EVI5, FST, GASK1B, GRB2, MFAP3L, NFATC2IP, PDCD6, RNF141, STX4, TRAT1, TRIB2, USP9Y, VNN2

Column: pone.0312013.s001.xlsx-CellReports-ZAP70
Genes (13): DLEU7, GATA2, GSTA4, HNMT, LST1, MICB, MINPP1, PRDX1, PTGDR2, SEC14L1, TRADD, WIPF1, XPO6

Column: pone.0312013.s001.xlsx-CellReports-Unnamed_27
Genes (13): BCL2, CLEC4C, DOC2B, GMPR, HELLS, IFT80, KIR2DL1, MSRB1, RAE1, RPS24, SLC15A3, VIM, ZCRB1

Column: pone.0312013.s001.xlsx-CellReports-Unnamed_28
Genes (11): CD4, CDC5L, EMP1, EMP3, HDC, IL26, KIR2DL3, RAET1E, RPS7, TNFAIP2, XRCC6

Column: pone.0312013.s001.xlsx-CellReports-Unnamed_29
Genes (10): CD300LF, F12, FGF18, HEY1, KIR3DL1, LAIR2, NME8, RPS9, SIGLEC7, UBD

Column: pone.0312013.s001.xlsx-CellReports-Unnamed_30
Genes (9): ABTB1, ACTR3, DBNL, FRMD4A, FURIN, FUT5, HOXA1, KIR3DL2, SIGLEC9

Column: pone.0312013.s001.xlsx-CellReports-Unnamed_31
Genes (9): CCL13, CRYBB1, FZR1, GAB3, HS2ST1, KLHL21, NCR1, RAB1A, TYRO3

Column: pone.0312013.s001.xlsx-CellReports-Unnamed_32
Genes (7): CHST12, FOSL1, GATM, HRH1, HS3ST1, PHRF1, SLA

Column: pone.0312013.s001.xlsx-CellReports-Unnamed_33
Genes (7): BCL11B, CLIC3, GFPT2, HLA-DQA2, IGFBP5, TSLP, WNT5B

Column: pone.0312013.s001.xlsx-CellReports-Unnamed_34
Genes (6): CDH3, GPR25, IVNS1ABP, KANK2, SIGLEC5, SLC7A7

Column: pone.0312013.s001.xlsx-CellReports-Unnamed_35
Genes (6): GREM2, KIR2DL2, LDB3, MYL6B, SLAMF9, SPP1
